Gene lists read by software from the paper's tables and supplementary files (Rummagene). Names were converted to human gene symbols, whatever the organism studied; row order is not kept.

Genes (7): GAPDH, ICOS, PSME1, SERPINA1, SH3KBP1, SP100, ZAP70
Column: fimmu-16-1609175.nxml-Table_1-Gene_name

Paper: PMC12256497
